Paper: PMC10568808
Source: Rummagene, which extracts columns of genes from supplementary tables. Genes are given as human symbols even where the study used another organism, and not in the table's order.

Column: 13073_2023_1232_MOESM5_ESM.csv--QueryGene; 13073_2023_1232_MOESM4_ESM.csv--QueryGene; 13073_2023_1232_MOESM3_ESM.xlsx-Data-QueryGene
Caption: (Fig. 7A; Additional file 1: Fig. S7; Additional file 4: Data S3; Additional file **5**)  Additional file 5: Data S4. Suppressor gene predictions using the random forest classifier. For each of the 93 query genes in our dataset, all genes in the human genome were ranked based on their likeliness of being a suppressor gene using a random forest classifier. Listed are query gene name, suppressor gene name, prediction score, and prediction rank. Prediction scores range from 0 to 1. Higher prediction scores or lower prediction ranks correspond to a higher likeliness of a gene to be a suppressor of the given query gene
Genes (92): INPP4B, FANCA, SKIC2, HBB, BRCA2, DMD, TRPC6, NF1, BBS4, KCNQ1, HDAC1, CUL5, F8, GBA1, TAF1, ATXN1, MAPT, STK33, NPM1, KIR3DL1, CCND1, MYB, JAK3, CDK6, PARP1, MDM2, PTEN, CHD4, KIR3DS1, HINT1, TRIP13, TET2, FANCI, LEO1, TTR, XPA, ATXN2, LDLR, RPGR, PARP3, CDCA5, SPINK1, TP63, MFAP1, SHOC2, TUBGCP5, HLA-C, ATR, JAK1, FOXC1, HTT, FANCC, CFH, RNASEH2B, TSC2, PARP2, SMURF1, EGFR, UBE2M, HLA-DRB1, KCTD10, MARCHF5, GRN, KCNH2, MITF, LTO1, IGF1R, UBE2F, HLA-B, ETV1, MEFV, GAB1, FANCG, HDAC7, SBDS, VBP1, SMN1, HFE, PIK3CA, MUS81, FBN1, BRCA1, CUL3, KRAS, MDM4, C9orf72, LUC7L3, FANCD2, CFTR, APOE, BRAF, NRAS

Column: 13073_2023_1232_MOESM3_ESM.xlsx-Data-SuppressorGene
Caption: size, these studies would have a disproportionate influence on the complete dataset. For paper [2**3**]  Additional file 3: Data S2. Suppression interactions curated from the literature. This file contains the suppression interactions that met our selection criteria (see Methods), along with the corresponding PubMed IDs, details on the query and suppressor genes and mutations, and information on the conditions under which the interactions were identified. It also lists the probability of loss-of-function intolerance and median fitness of gene knockout across cancer cell lines for query and suppressor genes, and contains information on which interactions are annotated to have protein-protein interactions, negative genetic interactions, or positive genetic interactions in the BioGRID, and the mechanistic classes to which the interactions were assigned. Interactions that have been described in more than one paper are listed multiple times
Genes (416): LMO2, CAB39, CAV2, SHLD3, BCL2L11, COPB1, STUB1, CDKN1A, HSPH1, SERPINA1, PTGS2, PFDN2, REG3A, TLR5, PTEN, CDK8, MBL2, MED24, APIP, ARHGAP33, ASTE1, GCLC, GORASP1, HDAC9, TP53BP1, EEF2, PAXIP1, BMP2, FYN, HAP1, NCALD, ARID1B, MSH3, FRMPD4, PTMA, ENGASE, BLM, MAP3K7, CLCN6, EFTUD2, TP53, CLCA1, KRAS, SMC1A, CUBN, MAPK8, SMARCAL1, CCR5, STAT1, RNF5, BDNF, CCL5, OGDHL, ASS1, RPLP0, RPS6KC1, MYB, MIF, CCL2, EIF3G, SAR1A, SALL2, MUS81, APOL1, KCNK17, A1CF, STN1, TPR, CTSB, ERBB2, FSTL5, KAT5, STAT3, HBG2, TMPRSS6, APC, LIG1, CHURC1, RIMS2, BCL9L, AHSA1, HBG1, RB1, CCNC, HLA-E, PCDHA6, PCK2, PIAS1, HSPA8, UGT1A1, PLEC, PCDH12, PTGS1, SIN3A, ESYT1, SLC4A7, STK11, PRKD2, RYR2, BCL11A, FGFR3, TGFB2, RBP4, SHLD1, ARHGAP18, TNF, FANCM, TRIP12, COPA, LTBP4, METTL13, UBE2I, NOS1, PITPNM2, SUZ12, EZH2, IPMK, MAP2K1, WNT7A, AKAP12, USP38, RASSF5, KL, SHPK, TRIM21, CASP7, LARP4B, GZF1, ZAP70, SMARCA4, KMT2D, TTLL7, C1QA, CYB5R3, ZIC1, UGCG, RBL2, DNAJB1, PARP1, UCHL1, PIAS3, EIF5A, HSPA5, HBA2, USP35, HLA-A, BRCA2, GSTP1, DYDC2, SCAF1, MSRA, HDAC7, GALNT17, HAO2, NME2, PTPA, DNAH10, MLH1, EIF3A, C1QC, USP48, MED13, RIF1, SLC4A4, EGFR, LTC4S, TBP, ENPP1, GHR, OR51B6, E2F2, MGAT1, NEDD4L, RPLP2, RNF213, IL1B, PCF11, FGFR1, DRD5, HSPB1, LDLR, ELF2, RMI2, CMYA5, PPP2R2B, ARG2, GSK3A, DNAJA1, KRT19, SMN2, ADRB2, SLITRK2, CBX4, HLA-DQA1, SURF4, UBA52, RIPK4, NPY2R, TDRD12, MAP1LC3B, ENTPD6, CDC5L, MRPL36, APOA2, INPP4B, CDK2, NOS2, FLT1, EIF3C, FAN1, MAP3K5, MTMR10, CYBRD1, PDE7B, ALS2, PABPC1, TTC6, ACE, HSPA1A, SERPINE1, DTX1, HBB, HLA-C, AR, EIF2AK1, EPHB1, HTT, HUWE1, IKBKB, PLXNA1, COPG2, MAP3K13, FAU, SMAD3, RARA, MTHFR, MARK2, TMEM106B, RPL12, SKIC8, ACKR1, BRCA1, KLF1, SAA1, TDRD1, HLA-DPB1, BAK1, SLC26A9, CCND1, BMPR1A, NEDD4, WDR83OS, SOCS1, TCP10L, DCLRE1C, AKAP9, PMAIP1, MYCN, MNAT1, AP2M1, GPM6B, UBA2, TET1, LGALS3, PRRC2A, TGFBR1, CASP8AP2, RAI1, CNR1, KDR, TMEM208, DYNLL1, CHD4, GGA2, RELN, MAPK3, NCLN, PLCD3, SYVN1, CHUK, FUT8, TCERG1, KIAA0319, FGFR2, VCAM1, GJA1, ARCN1, MAP2K2, RPGRIP1L, PTBP1, IGF2, GSK3B, PHF12, TFR2, SHLD2, SHANK1, TOX, TRIP13, PKD1L2, KDELR2, PTPN11, VTN, G6PD, TFG, GALNT13, HLA-DQB1, TGFBR3, TEX36, CBS, DVL1, JAK3, ATN1, MED25, ADCY9, NRAS, NDUFA8, LRRC74A, TOP3A, BMP6, MET, ABCB4, TMEM147, EDN1, SCN7A, DNAH6, MICA, RPLP1, UBXN1, MUTYH, HLA-DRB5, ABCB1, PANK4, ETV1, MAD2L2, TTN, MAP1B, AGTR2, FST, DUSP22, TGFB1, CTNNB1, RMI1, THBS1, EIF3B, APOE, BRAF, MUC4, USP34, NEDD8, GSTM3, GOLGB1, HMOX1, HLA-B, MAP2K6, MED12, HBE1, SGK3, CBL, MTMR4, E2F7, UBE2L3, HLA-DRB1, KEAP1, MFHAS1, FREM1, POLE, TOR2A, RHOXF1, CCDC47, ABL1, TRIM24, TJP1, DYNC1H1, DERL1, JAK1, HACD3, SPARC, MRPS5, CDK10, GJC1, EIF6, SIRT7, CTC1, PPP2R1A, NOXA1, NPRL3, GRIK2, NF1, YBX1, PPARGC1A, RIT1, HSPA4, PDIA4, CXCL8, KLRK1, MTTP, SLC35C1, TERT, BCL2, JAZF1, ERAP1, ENPP7, LGALS3BP, BGN, GRIN2A, PCDHB6, MCM7, IFNG, TNS1, FBXO2, ATMIN, CFB, RPL15, OR51B4, NOS3, DEFB1
